Paper: PMC12549286
Gene lists read by software from the paper's tables and supplementary files (Rummagene). Names were converted to human gene symbols, whatever the organism studied; row order is not kept.

Column: Table1.docx-0-Predicted_Functional_Partners
Genes (10): ADAMTS2, COL11A1, COL1A1, COL1A2, COL27A1, COL2A1, COL3A1, COL5A1, COL5A2, COL5A3

Column: Table1.docx-0-Predicted_Functional_Partners_1
Genes (10): CAMKMT, CRTAP, EHMT2, FKBP10, KMT5A, NSD1, P3H1, P4HA1, P4HA2, SETD7

Column: Table1.docx-0-Predicted_Functional_Partners_2
Genes (10): COL26A1, COL4A2, COL4A5, COL7A1, COL9A2, COL9A3, COLGALT1, COLGALT2, IFITM5, KDM1A

Column: Table1.docx-0-Predicted_Functional_Partners_3
Genes (10): COL13A1, COL14A1, COL22A1, COL25A1, COL4A6, COL6A1, COL6A2, COL8A2, COLQ, TMEM38B

Column: Table1.docx-0-Predicted_Functional_Partners_4
Genes (10): COL12A1, COL15A1, COL16A1, COL17A1, COL18A1, COL20A1, COL4A1, COL6A3, COL6A6, COL8A1
